Paper: PMC10656568
Source: Rummagene, which extracts columns of genes from supplementary tables. Genes are given as human symbols even where the study used another organism, and not in the table's order.

Column: 41467_2023_43210_MOESM4_ESM.xlsx-Fig_1b-sex; 41467_2023_43210_MOESM4_ESM.xlsx-Fig_4c-sex
Caption: Source Data
Genes (85): CASP8, CCL19, CCL2, CCL20, CCL3, CCL5, CD1A, CD244, CD247, CD27, CD28, CD3D, CD53, CD96, CFB, CLEC4E, CR1, CSF2RB, CSF3R, CXCL1, CXCL8, CXCR2, CXCR4, DEFB4A, EGR2, ETS1, FCER1A, FCGR2A, GAPDH, GATA3, GBP1, GBP5, GNLY, GZMA, GZMK, HLA-A, HLA-B, ICAM1, ICOSLG, IFI16, IFNAR2, IKZF3, IL18RAP, IL1R1, IL1RN, IL2RA, IL3, IL7R, IRAK2, IRF1, ITGA6, ITGAL, ITGAX, ITGB2, KCNJ2, KLRB1, KLRC3, KLRD1, KLRK1, LAG3, LCP2, LGALS3, LIF, LILRB1, LILRB2, LILRB3, LTB4R, MME, MS4A1, NOD2, PECAM1, PML, PTAFR, PTPN22, RORC, S100A8, SELE, STAT3, TAPBP, TIGIT, TNFRSF10C, TNFRSF1B, TNFRSF8, TNFSF10, ZAP70

Column: 41467_2023_43210_MOESM4_ESM.xlsx-Fig_1d-Unnamed_0; 41467_2023_43210_MOESM4_ESM.xlsx-Fig_4a-PAT1; 41467_2023_43210_MOESM4_ESM.xlsx-Fig_4b-PAT2; 41467_2023_43210_MOESM4_ESM.xlsx-Fig_S4-sex
Caption: Source Data
Genes (8): IFNG, IL12A, IL12B, IL13, IL17A, IL23A, IL4, TNF
